Paper: PMC4162518
Gene lists read by software from the paper's tables and supplementary files (Rummagene). Names were converted to human gene symbols, whatever the organism studied; row order is not kept.

Column: v1.xml-Table_1-Gene_ID
Genes (12): RIOX2, YME1L1, CD96, NDFIP1, SEC24A, PDS5A, PPP2R2A, DEK, ARIH2, EIF4E, RBBP4, ACTR2
